Paper: PMC5404932
Source: Rummagene, which extracts columns of genes from supplementary tables. Genes are given as human symbols even where the study used another organism, and not in the table's order.

Column: nihms560311.nxml--Gene_Name
Caption: FDR for one pathway: interferon (IFN) α/β signaling (REACTOME) (Figures 1, S8, Tables 3, **4**)  IFN α/β signaling pathway genes with the strongest associations with MDDMX1OAS1IFIT3PTPN6ADARIRF7IFIT1USP18ISG15OAS2IRF8IFIT2OAS3MX2IRF9IFI6OASLXAF1IFI35IFNAR2
Genes (20): MX1 IFNAR2 IRF9 XAF1 OASL IRF8 ISG15 IFIT1 IFI35 IFIT2 ADAR IFIT3 USP18 OAS3 OAS1 IRF7 OAS2 PTPN6 IFI6 MX2
